Paper: PMC7159256
Source: Rummagene, which extracts columns of genes from supplementary tables. Genes are given as human symbols even where the study used another organism, and not in the table's order.

Column: EDM19-0139.nxml--The_University_of_Chicago_Panel
Caption: predicted for adiposity. The University of Chicago panel was negative for known lipodystrophy genes (**Table 2**)  The list of known lipodystrophy genes included in the University of Chicago panelAGPAT2AKT2BSCL2CAV1CIDECLMNAPLIN1PPARGPTRFTBC1D4ZMPSTE24
Genes (11): AKT2, CIDEC, CAV1, PPARG, CAVIN1, ZMPSTE24, AGPAT2, BSCL2, LMNA, TBC1D4, PLIN1
